Gene lists read by software from the paper's tables and supplementary files (Rummagene). Names were converted to human gene symbols, whatever the organism studied; row order is not kept.

Genes (39): ASF1B BCAT1 BRIP1 BUB1B CCNF CCR5 CDC45 CENPH CENPK CMSS1 COBLL1 DHRS1 DTL FHDC1 GZMK IL12RB2 IL18R1 IRF4 KNSTRN LDHA LGALS3BP MELK MMD MYADM NCAPD2 NFATC1 NFIL3 PDCD1 PLAGL1 PRC1 RAD51AP1 RGS10 RORA RTP4 RUNX2 SCCPDH SPC24 TPX2 UBE2C
Column: 41590_2025_2373_MOESM3_ESM.xlsx-Fig_5e-gene_symbol

Genes (141): ACTB ACVR1 ALMS1 ATAD5 ATP2B4 AURKA AVEN BCL2 BCL2L1 BCL6 BIRC5 BRCA1 BRCA2 BRIP1 BUB1B CALR CASP3 CCNA2 CCNB1 CCNB2 CCND2 CCNE1 CCNE2 CCNF CDC14A CDC20 CDC25B CDC45 CDCA8 CDK1 CDK4 CDK6 CDK8 CDKN1A CDKN2A CDKN3 CEBPA CENPE CENPF CEP85 CHEK1 CIT CITED2 CKS1B CKS2 CRADD CXCR5 DLGAP5 DTL DUSP1 E2F1 EDN3 EZH2 FBXO5 FEN1 FGF2 FIGNL1 FOXM1 FOXN3 GADD45B GADD45G GATA3 GMNN HIPK2 HNRNPU HSP90AB1 HSPA1A HSPA1B HSPA2 HSPA8 ID2 IGF1R IL10 INCENP IPO5 IRF1 ITGB1 JUN JUNB KIF11 KIF23 KIF3B KNL1 KNSTRN MAPRE3 MCPH1 MKI67 MYBBP1A MYC NCAPD2 NCAPG NCAPG2 NCAPH NPM1 NR4A1 NSUN2 NUSAP1 PCLAF PIM2 PLAGL1 PLK1 PLK2 PLK3 PLSCR1 PPP1R15A PRC1 PRKCA PRKCE PSME2 PSME3 PTPN11 PTPN3 PTPN6 RACGAP1 RAD51 RAD51AP1 RAD51B RANBP1 RBBP8 RBL2 RGCC RPA2 RPS27L RRM1 RRM2 SIPA1 SMC2 SPC24 STIL SUSD2 TACC3 TEX14 TFDP1 TGFBR1 TIMELESS TIPIN TNF TPX2 UBE2C UBE2E2 ZFP36L1
Column: 41590_2025_2373_MOESM3_ESM.xlsx-Fig_5f-gene_symbol

Paper: PMC12864040
